Paper: PMC4353677
Gene lists read by software from the paper's tables and supplementary files (Rummagene). Names were converted to human gene symbols, whatever the organism studied; row order is not kept.

Column: 12920_2015_85_MOESM1_ESM.xlsx-AUTOSOMAL-Unnamed_3
Genes (670): ABCA3, ABCD3, ABHD4, ABRACL, ABTB3, ACSBG2, ADAMTS12, ADAMTS2, ADAMTS8, ADAP2, ADCK2, ADCY3, ADGRA1, ADGRB1, ADGRD1, ADGRG3, ADGRL3, AGAP3, AGBL3, AGRN, AHDC1, AHNAK, AIG1, AJUBA, AKR1C3, AKR7A3, ALOX12, AMBRA1, ANK3, ANKRD11, ANKRD36, ANKRD55, ANO2, AOPEP, APC2, ARHGEF10, ARHGEF10L, ARHGEF17, ARID5B, ARL6IP5, ARSG, AS3MT, ASCL4, ASGR1, ASIP, ATF2, ATP2C2, ATP4A, ATP6V0E1, ATP9A, B3GLCT, B3GNT2, B3GNT9, BAG3, BAHCC1, BAIAP2L1, BCL9, BCL9L, BLOC1S5, BMERB1, BNIP3L, BRF1, BRSK1, BTBD18, BTNL9, C1QL4, C1QTNF4, C20orf96, C3, C6orf89, CA4, CACNA1B, CACNA1E, CACNG2, CAPN8, CBX5, CCDC149, CCDC158, CCDC190, CCM2L, CD160, CD163L1, CD248, CD9, CDC42BPB, CDC42EP3, CDC73, CDH11, CDH13, CDH22, CDH6, CDYL, CEACAM8, CENPH, CER1, CETP, CFAP92, CHD1, CHD1L, CHRDL2, CKM, CLDN11, CLMB, CLMP, CLPTM1L, CLTC, CMA1, CNPY1, CNTN4, CNTN6, COL14A1, COL18A1, COL23A1, COL4A1, COL4A2, COL6A6, COMP, COPG1, COPRS, CPEB1, CPEB3, CPLX2, CRABP1, CRIP1, CRIP2, CRISPLD2, CRTAC1, CRYBB3, CRYL1, CTTNBP2, CUBN, CUL3, CUX2, CYFIP1, CYP20A1, CYP27A1, CYP27C1, CYP2B6, CYP2C8, CYP2E1, CYP4F22, CYTH3, DAB2IP, DBR1, DCC, DCP1B, DDAH1, DDIAS, DEAF1, DENND3, DGKQ, DHRS7B, DHX29, DIP2C, DISP3, DLGAP2, DLL4, DNAAF5, DNAJC24, DNAJC8, DOC2A, DPP10, DPP6, DTX4, DUSP7, E2F1, ECHDC3, EFCAB12, EFHD1, EFR3A, EHD2, EHD3, EIF2B1, EIF2B2, ENOPH1, EPAS1, EPCAM, EPHA10, EPHA2, EPHA6, ERICH1, ESAM, ETV6, EVA1B, EXOC5, EXTL3, F10, F2RL1, FAAH, FABP4, FAM110B, FAM163A, FAM168A, FAM47E, FAR2, FARP2, FARS2, FAT1, FBLL1, FBXW10, FBXW7, FDX1, FERMT1, FKBP5, FNIP2, FOXK2, FOXL1, FOXN3, FOXS1, FREM3, FRZB, FSIP1, FTO, GABRG3, GADL1, GALNS, GALNT2, GALNT9, GALR1, GATA5, GATAD1, GCA, GFRA3, GIMAP7, GJB2, GLO1, GMDS, GMPR, GNAI1, GNG2, GNG7, GPC6, GPD1, GPHB5, GPR160, GPR176, GPR20, GPR65, GRID1, GRIK4, GRK5, GRM4, GRM6, GUCA1C, GXYLT2, GZMA, H1-1, H2AC16, H6PD, HDAC4, HEATR3, HECW1, HEPHL1, HERC3, HEY2, HEYL, HIVEP1, HIVEP2, HLA-C, HLA-DPB1, HLA-DQB1, HLA-DQB2, HLA-DRB1, HLCS, HMG20A, HOXA4, HOXB3, HP1BP3, HRC, HRK, HS3ST1, HSF2BP, HSPA12B, HSPB8, HTR5A, HYCC1, IDUA, IER5, IFFO2, IKBKE, IMPACT, IMPG1, INHBB, INO80, INPP5A, IPO9, IRAK2, IRS2, IRX1, ISG15, ISL1, ITGB5, ITPR2, JMJD8, KCNB2, KCND2, KCNG1, KCNJ6, KCNS2, KCNT1, KCTD3, KHDRBS1, KIAA0825, KIAA1549L, KIAA1614, KIF13B, KIF1B, KIF27, KIF3A, KIF5B, KIFC1, KIN, KLHL25, KLRG2, KMT2C, KNDC1, KPNA4, KRTAP1-3, LAMC1, LAMP1, LAMTOR5, LDHB, LENG9, LHFPL6, LLGL1, LLPH, LMF1, LMOD1, LONRF1, LPL, LRFN5, LRP1, LRP5, LTA4H, LUZP2, LY6G6F, LYPD6, LZTS2, MACROD1, MACROH2A2, MAFA, MAGEL2, MAP3K14, MC1R, MEF2D, MEGF6, METTL5, MFN1, MGMT, MICAL2, MIIP, MMP15, MOBP, MPEG1, MPHOSPH6, MPL, MRO, MRPS27, MRPS5, MSH3, MSX1, MT1M, MT3, MTAP, MTHFD1L, MTMR7, MTNR1B, MYADM, MYF5, MYO16, MYOM2, MYORG, MYT1L, N4BP1, N4BP3, NAALADL2, NADSYN1, NAGPA, NAPG, NDST3, NEBL, NECAB2, NELFA, NFE2L3, NINJ2, NIPAL2, NKAIN3, NLRP2, NLRP6, NMRK2, NOTCH3, NPHS2, NPLOC4, NPM3, NPR3, NR4A2, NRN1, NT5DC1, NT5E, NTAQ1, NTF3, NTN1, NUP153, NUP93, NXPH1, OBSL1, OC90, OCA2, OLFM3, OPCML, OR51E1, OR51E2, OXGR1, PABPC1, PAG1, PALM3, PANX3, PAPLN, PARD3, PAX6, PCARE, PCBD1, PCDHB15, PCDHB3, PCLO, PDGFRB, PDXK, PDZRN4, PELI1, PGGHG, PIK3CD, PITRM1, PLCXD3, PLEKHG1, PLRG1, PMP2, POLR2K, POLR3D, POU2AF2, PPFIA3, PPP1R16A, PRIM2, PRKCE, PRLR, PROS1, PRPF3, PRR5L, PRSS48, PSORS1C1, PSTPIP1, PTCHD4, PTGIR, PTPN14, PURG, R3HCC1L, RAB2A, RAB40B, RADIL, RARA, RARS1, RASAL2, RASGRF2, RBFOX3, RBM33, RBPMS2, RCAN2, RCN2, RCOR1, RCSD1, REEP3, RERG, RESP18, RETREG1, RFPL2, RFPL4B, RFX1, RHPN1, RIIAD1, RIMKLA, RIMS1, RMDN3, RNF141, RNF145, RNF222, RPA3, RPE65, RPH3AL, RPS6KL1, RRAGD, RTP5, RTTN, S100Z, SACK1F, SAV1, SBNO2, SCGB2B2, SCIN, SCN2B, SCN7A, SCN8A, SDC2, SDCCAG8, SDK1, SDK2, SEC11A, SEMA5A, SEMA5B, SH2D4B, SH3RF1, SH3RF3, SHANK1, SHANK2, SIM1, SIPA1L1, SKOR1, SLC10A2, SLC16A12, SLC17A6, SLC17A9, SLC18A2, SLC19A2, SLC22A3, SLC25A2, SLC25A52, SLC2A12, SLC30A8, SLC35B4, SLC35E3, SLC35F1, SLC38A2, SLC51B, SLC8A2, SLC9A2, SLC9A5, SLFN12L, SLITRK6, SMAD3, SMIM24, SMYD1, SNRNP27, SNX27, SORBS3, SORCS2, SORL1, SOX13, SOX8, SPAG17, SPATA18, SPCS3, SPSB1, SPTB, SSC5D, SSR2, SSR3, ST14, ST8SIA3, STAB2, STARD13, STK17A, STK32B, STMN2, SUN5, SYCN, SYNDIG1L, SYNJ2, SYT4, SYT7, TAF5L, TANK, TAOK2, TAPT1, TBC1D22B, TBC1D9, TBCB, TBPL2, TCAP, TCF7L1, TEAD1, TEAD3, TECPR1, TECR, TEKTL1, TEX26, TGM3, THSD4, TINAGL1, TJP2, TLE1, TLR5, TMC8, TMEM132B, TMEM132C, TMEM182, TMEM278, TMEM61, TMEM88, TMPRSS11B, TNS3, TNXB, TOLLIP, TOP2A, TOP2B, TOR4A, TOX, TRABD, TRAF2, TRIM31, TRIM40, TRIO, TRPM4, TRPS1, TSC22D1, TSPAN12, TSPAN2, TSPAN8, TTBK2, TTC12, UBE3C, UBR1, UCKL1, UMPS, UNC5B, USP13, USP31, USP38, USP43, USP46, UTF1, UVSSA, UXS1, VASH1, VAX2, VDAC1, VN1R4, VPS52, WASF2, WASHC3, WASHC4, WDR49, WFDC1, WIF1, WIPF2, WNT3A, WWOX, XXYLT1, YWHAQ, ZBBX, ZBTB20, ZBTB41, ZBTB48, ZBTB9, ZC3H12A, ZC3H12D, ZC3HAV1L, ZFYVE21, ZMIZ1, ZNF17, ZNF177, ZNF232, ZNF267, ZNF300, ZNF454, ZNF467, ZNF497, ZNF517, ZNF575, ZNF654, ZNF727, ZNF844, ZNF879

Column: 12920_2015_85_MOESM3_ESM.xlsx-Suppl_Table2_GradeMeth_txt-Unnamed_4
Genes (15): AS3MT, BCAP29, COL4A1, COL4A2, CTSH, CUX2, DAB2IP, HHIPL1, IGF2BP1, MTAP, SLC22A3, SLC2A12, TAF1A, TMEM61, UBE2H

Column: 12920_2015_85_MOESM4_ESM.xlsx-overlaps-Additional_Table_3_Entries_in_the_human_atherosclerotic
Genes (104): ABHD2, ABRACL, ADAP2, ADGRL3, AEBP2, AGAP3, ANKRD33, ANKS1B, ARAP1, ARB2A, ARHGAP25, ARHGEF17, ASGR1, ASIP, BAIAP2, BCL9, BIRC7, BMERB1, C1QC, C1QTNF4, CACNA1C, CALHM2, CAND2, CASP1, CASP4, CASQ2, CCNY, CCR5, COL14A1, CSDE1, CTDSPL, CTSH, CYP27A1, CYTH1, DDAH1, DIP2C, DLG2, EFHD1, FAR2, FCHO1, FDX1, FXYD1, GNAI1, GPNMB, GRB2, HAGHL, HDAC5, HEY2, HRK, HS3ST1, HTRA4, ITIH5, KCNMA1, LAMTOR5, LHFPL6, LPL, LY86, LYNX1, MAP3K14, MEIS2, NAGPA, NFE2L3, NINJ2, NOTCH3, NT5E, PAPLN, PDE6B, PDGFRB, PDPN, PDZRN4, PFKFB3, PRDM16, PWWP2B, RAB40B, RARRES1, RBPMS, REEP1, RHPN1, RRAGD, SBNO2, SDK1, SLC16A3, SLC25A21, SLC2A12, SLC39A11, SMURF1, ST14, TANK, TCF7L1, TEAD3, TINAGL1, TMC8, TOR4A, TSC22D1, TSPAN2, TSPYL4, UXS1, VASN, ZC3H12D, ZDHHC14, ZFYVE21, ZMYND15, ZNF267, ZNF507

Column: 12920_2015_85_MOESM4_ESM.xlsx-overlaps-Unnamed_3
Genes (87): ABCC1, ADAMTS12, ALOX12, ARAP1, ARHGEF10, ARID5B, AS3MT, ATP2C2, BHMT2, BRSK1, C3, CASP1, CCR5, CDC73, CDH13, CETP, CMA1, COL4A1, COL4A2, CSK, CUBN, CYP2B6, CYP2C8, CYP2E1, DLG2, DNM3, DRD2, ESR1, FABP4, FOXN3, FTO, GALNT2, GATA2, GLO1, GNAS, H6PD, HDAC4, HHIPL1, HLA-C, HLA-DQB1, HLA-DRB1, HMGCL, HSPA1A, IGF2BP1, IGF2BP2, IL5RA, IRAG1, IRS2, ITGB2, ITPR2, LPL, LRP1, LRP5, LTA4H, LY86, MSH3, MTAP, MTHFD1L, MTNR1B, MYO7A, NADSYN1, NFE2L3, NINJ2, NOTCH3, NPHS2, NPR3, NR3C1, PALLD, PAX6, PDE4D, PDGFA, PLA2G2A, PON1, PPT2, PRKAG2, PROS1, SAA2, SDC2, SIAE, SLC30A8, SMAD3, TERT, TPO, TRPS1, VCAM1, VPS13D, WWOX
